Paper: PMC6557785
Gene lists read by software from the paper's tables and supplementary files (Rummagene). Names were converted to human gene symbols, whatever the organism studied; row order is not kept.

Column: mmc4.xlsx-TCGA_HVEM-related_genes-TCGA_HVEM-pos_related_genes
Caption: Table S4Genes positively associated with HVEM expression in CGGA and TCGA
Genes (716): SERPINB6 RBP1 CFAP45 HDHD3 UPP1 PTPN2 CYSTM1 ACCS SLC17A9 UBE2F ITGB7 MAGOH SERTAD3 NOD1 GLRX ARPC1B S100A4 CISH NFKBIZ PLEKHA4 TMEM176A KIAA0040 INAFM1 CFH LOXL1 SAA1 TNFRSF12A P2RX4 ARHGAP18 LMNA ACAA2 ASL P2RY6 BOLA3 ASCL2 PLBD1 IFI30 CD3E RAB8A KYNU TNFSF14 JOSD2 FKBP9 LCK CFB IL2RG VASN TMEM147 IQGAP1 SLC25A19 APOL1 PDLIM1 ANKRD53 NIBAN1 LILRB2 LSP1 HEXB TMEM71 TTC12 CLEC2B GCH1 CCR5 KIF9 SLC11A1 ICAM3 LXN CASP8 SRPX2 PLSCR1 COXFA4L3 RARRES2 ADAM12 AP4M1 ADPRH DUSP23 MRPL34 APOBEC3D SHISA5 RGS19 CA3 SLC10A3 TRPM4 CD6 MSR1 SCPEP1 PROCR CXCR3 S100A16 ADA2 SLC27A3 S100A13 ABRACL CLEC4A DAP PSMC2 PARP12 REXO2 IGFLR1 EDEM2 RDH5 TSPAN4 RRAS CYB561D2 LTB TAGLN2 DOK1 CEBPD HACD4 STEAP3 KRT7 CALHM2 TNFSF13 HEBP2 MRC2 GALNT5 ANXA5 TEAD2 CLEC18A SPAG4 DTX2 ACTB TICAM2 FBP1 GDF15 MAP2K3 PODNL1 SP140L UBA7 TMEM51 TCF7 EVA1B HOXA5 CYTIP EVC2 H2AJ TNFAIP8 RPL39L CD7 CNPY4 ARHGDIB TAX1BP3 FGFRL1 SPATS2L MFSD12 SAA2 P3H2 CXCR6 PLXND1 LGALS3 C16orf54 VDR PSMD9 PLB1 GZMA SAT1 NBEAL2 PARP9 PSRC1 OPLAH ANKK1 IMPA2 LMO2 MYCBP OSCAR MYL12A SOD2 TPRG1 FTL PIGB RILPL2 CRIP1 LAMTOR2 PTPN7 CTBS TRIP6 ADAMTSL4 CARD19 ADGRE2 CXCL11 CSTA HOXB4 ZAP70 CLIC1 SH3BGRL3 SP100 NTAN1 PCOLCE VNN2 OCIAD2 UNC93B1 SMAGP BEST4 PDPN NCF4 IL18 FERMT3 HOXB7 SOD3 NUCB1 SHISAL2A RAB38 RNASET2 TRIM38 IL15 ADAM33 MAP1LC3C TMEM176B S100A11 CD300LF BATF3 HOXB2 CASP10 DCTD RAB42 FCGR2A CIITA ENG SLC16A5 NCF1 NKG7 TNFRSF4 PSMB10 EPSTI1 SLAMF8 MRPS12 CLEC5A ETHE1 NSUN7 COL1A2 NFE2L3 CD248 TNFAIP6 TIFA TUBA1C WIPI1 MAP3K6 SPON2 GIMAP2 CCRL2 MCUB TUBB6 ISYNA1 DMRTA2 GBGT1 PLK3 COLGALT1 RIPK1 PRF1 ESYT1 LGALS1 SYDE1 ARAP3 TTC38 IGFBP2 RAB32 SUSD2 CUL7 LY96 CD5 HSPB6 CARD9 CD63 SERPING1 PARVB IRF1 GLMP SWAP70 ZCCHC9 EMILIN1 XAF1 MED8 VAMP8 OLFML3 GLA CD3D PFN1 LATS2 IL15RA CLCF1 POLR2L NPEPL1 PYGL BCL3 PCED1B ITGA5 TMEM214 RHOC LRMDA CMTM7 GALNT3 ARHGAP9 MICOS10 FHOD1 LAIR1 TSLIG1 SIT1 SLC15A3 PLAUR CYP2S1 SLC7A7 ELL3 SIL1 HOXA1 DENND2D OAS2 ANG RHOH CLDN7 ETV7 RAP2B GRN TMSB10 PTGS1 PSMB9 EOGT PRSS36 RAB27A SQOR MGST2 CLEC12A CYBA STX3 CD164 GON7 B2M SERPINA3 HCST GMFG CD72 STAC CLDN23 MICALL2 ABCC3 AK2 CD79B FXYD5 TNFAIP2 GSDMD NAALADL1 VAMP5 CDCP1 EMP3 ALDH3A1 GSAP TSPO SERPINB1 MGAT1 FMOD GMPPA OAZ1 PHETA2 MSN TMEM230 SLAMF1 FCGR2B BATF RCN3 TMED9 HPS1 BST2 FAS ERMAP CLEC18B CEP112 GBP1 MYL9 BCAS4 CALHM6 TMT1B TP53I13 TMEM109 P3H1 CHI3L2 SFRP4 HK3 SLAMF6 RILP DEDD2 PLAU PHYKPL SHC1 LOXL4 BCAT2 TMEM150A MLKL YIPF1 APOBR RHOD OSTC MMP14 SMIM3 PPCS IFT25 PHF11 PLIN2 APOBEC3F PYCARD CABP4 MXRA8 TGIF1 CYB5R1 LTF CTSL RNASE4 CLEC18C TNNI2 ADPGK FAM174C SLC25A24 SERPINA5 MARVELD1 RNF135 B3GNT5 ELF4 MRPS15 LGALS3BP CAST SLC35A2 HSPA6 GALNS CTSD FAM111A DPYD BGN EVA1C NECTIN2 SLC66A3 RTCA GPR65 TRIM22 TBC1D1 ACADS CD48 SERPINA1 AP2S1 C1R BAX IL4I1 ACAP1 SERTAD1 CAVIN3 ISG20 DDB2 FCGR2C PTPN22 AEBP1 FES HOXA3 ITGA7 VASP RAB34 GPX1 C1orf54 DYNLT5 IFNGR2 GSTK1 ANXA1 ZYX CTSW SLC12A7 TRPV2 BACE2 F11R VWA1 ANXA2 PARVG FAM20A SECTM1 SRPRA SSH3 KCNE3 APOBEC3G KHNYN PPM1M HSPB7 SHOX2 ALPK1 TMEM234 KDELR3 TIMP1 FBXO39 COL5A1 CTSS TCEA3 SHFL XKR8 C1S FUCA1 AP1S3 CTSA RIPK3 RASSF1 RER1 G6PD TMEM165 TRADD OSTF1 CASP4 GPX8 ECHDC2 OAS1 ARHGAP25 BCL7B NUAK2 SH2D2A PDLIM7 TBC1D10C EHD2 CHI3L1 TNFRSF11B SLC75A1 KDELR1 EFEMP2 EMILIN2 CXCL10 GGACT TMEM154 PARP10 NPC2 SPI1 CEBPB GNG5 DDIT4L ALOX5AP PDE6G CD151 MYO1G REEP4 RUBCNL C11orf21 RINL PECAM1 B3GNT7 LILRB3 TYROBP COL6A2 MACC1 GALM GAB3 DNASE1L1 SLC43A3 ATF5 FCER1G LCTL POSTN GNGT2 LGALS9 LENG9 DOK3 CHPF2 TNFRSF1A CD52 CASP7 IRF7 POP4 MBOAT1 BCAP31 CASP6 TMEM255B DERL3 QNG1 GPNMB LDLRAD2 MBD2 LRRC25 SLC16A3 CD2 CPQ PPIC COPZ2 CCR2 GAL3ST4 ARHGAP15 TSTD1 LAP3 CD96 HPD CTF1 FUCA2 TRIM6 MAP3K7CL LCP2 RELB SLC38A6 IRF3 ALOX5 CTSB CASP1 SH2D4A SAMD9L CLEC7A RAP1B RAC2 YDJC LSM10 SRA1 CD40 GUSB CHST2 PDCD1LG2 CAPG SLC25A45 MYDGF TRIM21 GPSM3 STAT6 SDF4 GBP5 AGTRAP PLA2G5 MX2 CST7 MX1 TOM1L1 MEOX2 AQP5 SLC39A8 NNMT HOXB3 PIGT SOCS1 FGR B3GNT8 HSPB1 DNPEP SLC8B1 DIRAS3 FSTL1 PLEK2 CCL5 TEAD3 FAM20C CAPZA1 SERPINH1 PRICKLE3 CAPNS1 MMP11 PLA2G2A HFE FCHSD1 PDLIM4 SLC67A1 PEAK3 BCL2L12 ABI3 SLC66A1 POLR1D LPIN3 LTBR CD74 FCGRT S100A6 IL17RC C1RL RPS6KA1 LPAR6 MOB3C RUNX3 IFITM2 HSD3B7 VAV3 IGFBP7 ZDHHC12 PSMB8 NMI FBXO17 ZNF600 TYMP PLP2 HTATIP2 VENTX LILRA6 CEACAM1 TMCO4 G0S2 FHL3 IFITM3 PTPN18 MUC1 PNKP CFD CD58 CARD16 VIM SLC49A3 MGAT4B CTSZ MYBPH TWF2 DPP4 IFI44 SPINT1 SYNGR2 FAH ACTL10 TMBIM1 CSTB SLC25A39 ARSD CD247 P4HB TCIRG1 APOBEC3C CCDC8 HSH2D MICA SIPA1 SLC2A10 CTSC CAVIN1 BRI3 GAPT PTGIR FABP5 SLC2A4RG PIK3R6

Column: mmc4.xlsx-CGGA_HVEM-related_genes-Table_S4_Genes_positively_associated_with_HVEM_expression_in_CGGA_and_TCGA
Caption: Table S4Genes positively associated with HVEM expression in CGGA and TCGA
Genes (699): SLC17A9 PLEK ITGAX IMPA2 MANBA RRAS HLA-B COL6A1 CD63 BATF MOB3A STC1 CDCP1 PMM2 C1QTNF6 OSMR C1S DPYD CLEC5A SAMD9L CD3D CAVIN1 RAB38 SNAI1 KCNE4 DDOST PPIC RNF135 IRF2 EHD2 AP2S1 ADAP2 TRIM38 CTSZ SNX9 CIDEB TOR4A TMT1B SIGLEC5 LCP1 MX2 GIMAP2 ZNF600 KHNYN CTSC FCGR2A ZDHHC12 COL1A2 ZC3H12A EPHA2 HEXA CTSB ACTN1 BIN2 FURIN RENBP COLGALT1 PARP10 HSPA6 MSR1 LY75 FAP THEMIS2 STEAP3 RNASE2 TNFAIP2 AEBP1 VIM SUSD2 PTGER4 TGFB1 PSMB8 SERPINE1 ARAP3 KMO TXNDC12 RFTN1 IL18 MICA BRI3 ANO9 TAGLN2 PLBD1 CFH SERPINA3 RILP MILR1 MCUB LAMTOR2 NCF4 IL32 TCIRG1 HLA-DOA MOXD1 PSMC2 ST8SIA4 HSPA5 SHFL CFB PGAP6 CCDC88B LILRB3 ATOSB IFITM2 TMSB10 IL2RB TNFRSF1A FBLN5 PLP2 SLC16A3 STAT5A CLEC11A COXFA4L2 FCGBP CD72 AP5Z1 GSAP CFD GAL3ST4 PLSCR1 OPLAH JUNB PPIB COL4A1 GIMAP1 EMILIN2 ZNF593 CTSS NUAK2 ADAMTSL4 ARHGAP4 FCER1G B3GNT8 COL1A1 ITGB7 MAP3K6 CD300C B9D2 DPEP2 CRIP1 PML MFSD12 FAM174C IL10RB IGFLR1 SPI1 SMIM10 CDC42EP5 CARD6 NKG7 CCDC102A MLKL GBP1 JAK3 EMILIN1 CXCR4 CD48 SHKBP1 LTBR TRIP6 SRPX2 BATF3 DUSP23 CASP8 SOD3 FCGRT TTC12 NFE2L3 COL5A2 LRRC25 UNC93B1 NCF1 GIMAP4 SCPEP1 DHX58 LENG9 TMC8 XKR8 RHOC PLOD3 SSH3 IRF1 RAC2 LOXL1 TGM2 FXYD5 C1orf162 ISG20 MRC2 IGFBP7 GLA TRADD RHOD SLAMF8 LCP2 EMP3 C5AR1 TPRG1 NOS3 ETV6 TMEM106A MXRA7 HAVCR2 CD300A OAS2 PILRA FZD1 TIFA RNASE6 LUM TLR2 ITGA5 PSMB9 NAMPT ACTB RIPK1 CHI3L1 CDR2 APOBEC3F RAB20 MYL9 TNFRSF10C MRPL17 IER5L CYB5R1 MDK PHETA2 DDB2 REXO2 ARPC1B TIMP1 NIBAN1 ST14 MAFK TWF2 TRIM21 MMP11 LGALS3BP TICAM2 CLDN23 FUCA2 HDHD3 SLC66A3 RPL39L ADPRS LAP3 ASCL2 ZNF524 MAN1C1 BACE2 IGFBP2 APOBEC3G ABCD1 C1RL LAPTM5 FSTL3 SMIM3 CD2 NNMT SEL1L3 TMSB4X TBC1D10C TSPAN4 CXCL16 FLOT1 CTBS SOCS3 CD68 RELB EPS15L1 STAB1 CST7 LY96 SLC8B1 LAMB2 PTGIR COL8A2 PPP1R15A HFE RAP2B NECTIN2 TUBA1C RNPEP GPR84 CIMAP1B CARD19 MYDGF CLCF1 COL6A2 RAB36 LXN ZAP70 ERCC1 DOK3 C16orf54 ANPEP NFAM1 IFITM3 RBP1 CD3E NOD1 APOBEC3C MSN PPM1M SFRP4 THBD FAM114A1 ABRACL VMO1 SLC2A4RG ADPRH NUCB1 CD163 PSME2 PECAM1 BTBD19 TMEM60 GLIPR1 CALHM2 RARRES2 MYBPH LST1 CP PDIA3 F11R HLA-DMA CD40 MICALL2 SLFN12 PRICKLE3 FPR3 HAAO CC2D1B MYL12A PARP12 HLA-DPB1 MARVELD1 FABP5 PFN1 TRAF3IP3 TMEM50A CYSTM1 ITGA3 CHST2 CABP4 MICB ITPKC TTC38 PDIA4 GPR65 HLA-DQA1 SLC12A7 HLA-DRA C3 BOLA3 CYTH4 IL12RB1 SH2B3 APOBR TRIP10 UQCC5 PLK3 SERPING1 HMOX1 CLEC2B VENTX GYPC PCK2 OST4 VAMP5 SH3TC1 GNS MMP9 RASAL3 TMEM176A SIGLEC9 PCOLCE SH3BGRL3 HSPB6 LYZ IL2RG ARID5A SIT1 CFI S100A9 ZFP36 RNF149 PIK3CD TMEM37 OAZ1 ACAP1 ARSJ RAB32 ADM PROCR LOXL3 BGN SIGLEC7 CFLAR LIMK2 C1QA SLC15A3 HAMP NBEAL2 ABHD15 VMP1 LMAN2 B3GNT5 SLC27A3 ARHGAP9 CCR1 TMEM234 DAP CYTIP COL3A1 COPZ2 HLX CD248 HCST RILPL2 MBD2 MYO1G IFNGR2 STX11 ADAM12 TSLIG1 YBX3 RIPK3 HSD3B7 IFI35 SLC25A37 RNASET2 TNFRSF11B LRMDA CASP4 CTSL FTL SERPINH1 GSTK1 TP53I13 GZMH FAM20A HSPB1 TMEM154 CCL2 ZDHHC18 CXCL10 B2M ANXA2 HLA-A TMED9 HLA-DQB1 IL10 SYDE1 DOK2 ABCC3 LMNTD2 HTRA3 DENND1C COL5A3 PDLIM4 TMCO4 GLRX GZMA HK3 ACTL10 H2BC12 LAMC1 RAB8A PLEK2 G0S2 GPNMB RNF130 RIN1 GALNS LTBP2 PLEKHA4 FMNL1 SAT1 ARL11 METRNL MTHFS FHOD1 WAS ANXA5 GRN NUDT19 ARHGAP15 B3GNT7 FHL3 PLCG2 CD5 CD7 TMEM35B NTAN1 QNG1 IQGAP1 CARD9 TEAD3 GPX1 FAM20C PSMD9 TMEM109 VAMP8 LSP1 PLA2G5 MYH9 LACTB IFITM1 TRPV2 OSTF1 TCEA3 MELTF S100A8 S100A10 FSTL1 BLVRB UBA7 REEP4 SOCS1 MMP14 HDAC1 LATS2 C1QB HLA-E HEBP2 TNFSF8 FUOM C1orf54 BHLHE40 SEC24D OAF HEXB CSF2RB LAIR1 GMFG DEF6 EIF4E2 TEC S100A11 IL13RA1 COL4A2 SDF4 STING1 FAH FUCA1 CCL5 CLIC1 C6orf141 PIK3R6 EHD4 SYNPO CTSD KCNE3 HLA-DMB RCN3 ACTN4 GPX8 LGALS3 SYNGR2 PSENEN VKORC1 GIT2 SGSH P2RY8 LHFPL2 NPC2 PRDX6 CSTA MRPS15 CYBA PSD4 GALM EVA1B B4GALT1 GNA15 SLC49A3 FOSL1 DENND2D TNFRSF12A ICAM1 KDELR1 MYO1F CARD16 DERL3 WIPI1 PLAUR S100A16 SASH3 ZNF217 CEBPD NLRC5 MYL6 NMI IFI30 DIRAS3 BCL3 S100A4 SIX5 PDCD1LG2 CD52 CAPZA1 TNFRSF1B TOM1L1 KCNN4 ICAM3 TMBIM1 CAVIN3 FBLN1 PLXND1 PLOD1 SERTAD1 HACD4 POLR2L C1R EHBP1L1 SECTM1 CALR GDF15 ARHGAP18 VASN AGPAT2 SERPINA1 CD300LF RBPMS PTX3 KDELR3 P4HB PLA2G15 NAGK ARHGDIB SPAG4 P3H1 TYMP GALNT2 RNF144B ANXA1 LGALS1 NAGA FCHSD1 GNG5 EFEMP2 DEPP1 VASP GAPT RABEP2 PDLIM1 BST2 TYROBP TMEM255B LSM10 CALHM6 TGFBI UCP2 CD58 HCLS1 PSMB10 ETHE1 SRGN SLC10A3 IL7R SLC2A10 CSTB SLC25A43 PDIA5 CPQ SP140L S100A6 TLNRD1 IGFBP4 TGIF1 SWAP70 ITGB2 SLC11A1 MXRA5 KCNK6 HPS1 PNKP FERMT3 PHLDA2 CD74 SP100 TUBB6 PYCARD DTX3L CCR2 SQOR SLC50A1 PPCS LAMB1 ZC3H12D APOBEC3D CYP2S1 RARRES1 PIM3 SERPINB6 LAIR2 TNFAIP6 COTL1
